Paper: PMC10902402
Gene lists read by software from the paper's tables and supplementary files (Rummagene). Names were converted to human gene symbols, whatever the organism studied; row order is not kept.

Column: 41398_2024_Article_2841.nxml-Table_3-Gene_annotation
Genes (27): PNRC2, COG4, UBE3C, LRRC38, GALNT9, ESPL1, MAF1, PITPNM3, QSOX1, POR, FGFR1, BCL7A, PIK3R2, PRKRA, ENC1, TP73, SHARPIN, TTLL3, ARHGAP23, DENND1C, NFIA, LPAR5, NHERF1, KCNJ5, EIPR1, TCF7L1, IFT38
